Source: Rummagene, which extracts columns of genes from supplementary tables. Genes are given as human symbols even where the study used another organism, and not in the table's order.

Genes (11): AFAP1, TXNRD2, LOXL1, ABCA1, CLU, ATXN2, CACNA1A, GAS7, APOE, TBC1D21, CNTNAP2
Column: JOPH2019-9687823.nxml--GeneName
Caption: CI: 1.030–1.648. Furthermore, after adjusting for age and gender, the similar data were obtained (**Table 7**)  Haplotype (adjusted) association analysis between these SNPsLOXL1TGAPOECCNTNAP2

Paper: PMC6525838
